Paper: PMC6617392 (part 2 of 3)
Gene lists read by software from the paper's tables and supplementary files (Rummagene). Names were converted to human gene symbols, whatever the organism studied; row order is not kept.

Column: mmc3.xlsx-C1014-Unnamed_1
Caption: biopsies failed in 5 cases, leaving 35 for study (Figure 1A; Tables S1 and **S2**)  Table S2. Somatic Mutations Identified for Each Patient, Related to Figure 1
Genes (330): USH2A, IRS4, RNPEP, THBD, ZWINT, SNX13, KLHL34, AASS, CFAP54, ASH2L, ZNF398, MYO1A, FRMPD3, HECTD4, RUVBL2, PLD5, IFNA4, LCE2D, PPFIA3, SLC7A4, PCDHGA8, PCDHGB6, PLXDC1, PBRM1, DACT2, WDR64, TMEM67, CXCR1, LONP1, TMED8, STMN3, NR2E3, ZNF536, PCDH11X, PNPLA2, UGT3A2, MRAP2, PLCXD3, OTOF, TTN, ADAMTS2, WDR87, KDM6A, TMC3, INSC, SH2D4B, PDIA6, SLC2A7, DPYS, MX1, RIMS4, PRDM2, PKD1L1, ZNF610, GRIN1, KRT6B, NPHP4, IST1, MAGEC2, LYPD4, LCN12, ELANE, PDE4DIP, ZNF729, ANO8, SLC6A7, CLCA1, NID1, PCDHB13, TRAPPC14, OR10J5, PRDM16, DNAH3, PABPC4L, MYH7B, ENTPD1, SPATA31H1, SSPN, CSMD3, CNTN6, USP6, IFNB1, MACF1, METTL16, CDH23, CHRM4, MARCHF8, PARP4, ZNF276, ANKRD11, WNK2, ALPK3, BTN3A3, ZNF790, POLK, TSPOAP1, DNAH17, TTC17, ZNF578, DCAF12L2, ITGB4, PXDNL, PRKG2, TGM5, PCNX2, CEP41, ANKUB1, KRTAP21-1, ABCA8, TNRC6B, POFUT3, FAM181B, MUC16, EPS8, OVCH1, RP1L1, URM1, CABP7, CNR1, ECD, NEB, MYO16, ST8SIA1, COPA, PATJ, MED24, FMO4, PPP1R9A, SMCHD1, WDR17, OPTN, RHOBTB1, KANK2, ZNF784, NCAN, AMER3, ZFAND3, MAML2, CHST2, DISP3, TBX22, ACSS2, LMAN1L, KIF5A, FMN2, NPTXR, DSPP, ELL2, ABCA13, TANC2, SAMD9L, IGF1R, DNAH11, KRT86, PDE1C, APC, DNAH9, TFDP2, ADGRL3, PIWIL1, NHERF4, DGKI, CHRNB4, CDAN1, DEFB110, PTPRS, ADCY8, MMP16, LRSAM1, TEKT1, ZNF528, SLC38A4, COL14A1, CELSR1, UNC45B, SIGLEC1, EYS, CACNB3, GHR, PSG5, PARVG, SERINC1, PCDHB8, PPRC1, CYSLTR1, INTS4, OR6F1, TDRD15, NPY2R, PRR19, SDK2, SLC22A16, SLC37A2, EPHA10, JPH2, RBM39, CNST, PTGFR, SORCS2, WNK3, CCDC33, FZD1, PUM2, GARNL3, ARMC2, SLC15A2, ASAP2, ARID1A, NAPRT, EFCAB5, PCDHA4, SMIM3, PLXNA4, SLC26A9, TMEM151A, GRM1, AMPD2, SLC36A1, NPAP1, RHOJ, DCUN1D2, PDE11A, UBC, AMOT, LAMA2, FREM2, TYK2, TTC6, PNRC1, SPRY1, N4BP1, ZNF699, CARD10, JUN, PCDHB10, PGR, PCDH15, TDRD10, MUC5B, FAM222B, ARHGAP31, FBN2, MAP3K15, PIBF1, OR4X2, STK11IP, GSTM2, PDGFC, CSRNP3, CDK8, GRIN2A, ARHGAP36, CNTLN, INSYN2B, HNRNPM, VWA5B2, GPN2, TMEM151B, DEPDC7, EME2, DPRX, TRAPPC9, APOOL, KRTAP26-1, EPHA5, CAVIN3, TENM1, CCDC88C, GABRQ, METTL25, ANKRD34B, RERG, ZNF532, PHF7, LRP12, ZNF483, MCF2, GPR143, CDKL2, ANOS1, PHKA1, LRP1B, ART5, ZNF521, CUBN, ZFHX4, ZNF385D, MAGEC1, PCDH8, ZDHHC7, PTPRN2, OR1S2, CDH10, TSTD1, ZBTB3, NTSR1, PGM5, NEGR1, INSRR, B3GNT9, F10, DDX1, TLX2, FAM177B, GPR61, COG3, CCDC102B, TRPM6, GRIK2, MROH9, CEP85, SETD1A, UBE3D, CFTR, ARHGEF6, EDA, SERTAD1, GEMIN5, PCDHGA4, GREB1, CARMIL1, SCMH1, KIF27, FAM193A, SPATA31D1, GRIN2C, P3H1, TCF7L2, TMEM97, PGK2

Column: mmc3.xlsx-C1016-Unnamed_1
Caption: biopsies failed in 5 cases, leaving 35 for study (Figure 1A; Tables S1 and **S2**)  Table S2. Somatic Mutations Identified for Each Patient, Related to Figure 1
Genes (161): TP53BP2, COL5A2, FMO1, SSBP1, FZD9, KHDC3L, KHDC4, EIF4A2, WWP2, MTM1, ZNF468, BNC2, GTSF1L, NUDT9, FPR3, GDF10, PPP5C, SORCS2, FAT3, SETD1B, BAG3, DST, PCDHB16, GRIA4, PCDHGA9, NID1, BPTF, TP53, ERH, ZNF609, MIF, PIK3R1, PCDH15, APOB, KCNV2, FZD10, ECEL1, HMGXB3, FAM171A2, ARMC3, VPS13B, FRS3, OR10H3, TMEM208, SLC18A1, RO60, ATM, PTCH1, SLC6A15, TESK1, BAHD1, HECW1, PIK3CG, COLGALT1, IL9, YTHDC2, DRC7, IL1R1, PCDHA6, AIRE, ATXN10, LYVE1, TOB1, COL11A1, SOAT2, SREBF2, SVEP1, TTN, MYOZ2, RABAC1, TPTE2, SOCS7, UBE2Z, GDI2, DOCK6, NISCH, SRCAP, RPS12, FIGN, EPB41L3, OR5T2, FBXL18, TNRC6B, ZMYM2, ADAM22, REV1, UBR2, ANKRD60, RIMBP2, ANXA4, MYOM3, URB2, PPP1R13B, ADAMTS17, UBE4B, MATN4, ZACN, ARHGEF19, NUDT6, CFAP74, SETX, ZNF835, HAS1, KIF21A, FUT1, DCTN1, GJC1, KRR1, USF2, ADAMTSL1, GUCA2B, TFDP2, CACNA1G, ZBTB40, IGDCC4, GABRG2, AP3S1, UNC80, MARCHF8, ATP10D, NFKBIB, ZNF230, LAMA3, ZFHX3, NEFM, BAIAP2L1, SOX30, MYH15, OBSCN, MAP4K3, ADRA2A, LZTS2, PLD4, ARHGEF10L, CUX2, CYP2E1, GNAO1, CACNA1D, CTSO, BAZ1B, SLC26A1, PIAS2, COL6A3, KIF4B, MAGEC3, BRAF, ZFHX4, RYR1, ISLR2, LPO, ABCB7, CDYL2, CAMTA1, MTSS2, CMSS1, DNAH14, GLT6D1, KIF3C, ZBTB48, NHEJ1, OR6C75

Column: mmc3.xlsx-C1017-Unnamed_1
Caption: biopsies failed in 5 cases, leaving 35 for study (Figure 1A; Tables S1 and **S2**)  Table S2. Somatic Mutations Identified for Each Patient, Related to Figure 1
Genes (162): VN1R4, FTMT, OR5F1, PCDHGA4, FSIP2, RAD54L2, MYO1H, MAGEC2, CCDC178, WDR87, TDP1, SPATA31H1, STAC2, KANK2, GATA3, MMP25, KPNA7, ZNF18, PPM1A, GLIS3, EIF2AK4, CCDC78, IGSF9B, DMXL1, SH3GLB2, NLRP3, KIF7, MORC1, DTX2, FILIP1, OBSCN, XPO6, CNTNAP5, NCAN, CSMD2, SLC4A2, CCL24, EPHA10, C3, C1QC, ADAMTS18, NBEA, CDKL3, MUC7, DGKQ, GPR45, CYRIA, NHLRC1, NYNRIN, SLC4A7, ARPP21, BAMBI, ZNF668, CD109, GRIK1, EIF3G, KCNB2, RAB8A, ACTL7B, UTS2R, FABP6, MAP10, SAG, EPHA5, ADAMTSL3, PMS1, KRT85, THAP6, LILRB2, ZNF483, SALL4, PCDHA5, WIZ, FSHR, ZRANB1, FOXM1, ENTPD4, CAPN3, STK32C, USP30, CEP112, APC, FDX2, TLCD5, IRX5, TTC34, TNK1, TMPRSS6, PCDHB12, ZEB2, HYAL3, DDR2, GREB1, P2RY10, KICS2, C2CD3, CHRNA1, BPIFB4, TGM1, WNT7A, HNRNPA2B1, LYST, AGGF1, RBAK, TP53, ADGRG1, LINGO4, OSBPL6, THSD7A, MEGF6, DPAGT1, LTN1, EXOSC9, DDHD2, TSLIG3A, TUBA3E, COBL, ACAD9, SPHKAP, CLCN7, COL4A3, NELL1, NCOR2, CFAP61, NPC1L1, ZDHHC12, GNAS, SIK1, SYNE1, HRNR, SPOUT1, MON1A, CELSR1, ZDBF2, KLK13, PRAMEF8, ASZ1, TFAP2B, NBAS, A2ML1, BRD10, ELOVL6, GPLD1, PLXND1, MBD5, TOGARAM1, KHDRBS2, NAV3, ZNF804A, PCSK5, POLR3B, PTPN14, SIRPB2, DPP8, OR2M2, ERBB3, PSME4, RTEL1, NTRK2, ALK, DISC1, ASPM

Column: mmc3.xlsx-C1018-Unnamed_1
Caption: biopsies failed in 5 cases, leaving 35 for study (Figure 1A; Tables S1 and **S2**)  Table S2. Somatic Mutations Identified for Each Patient, Related to Figure 1
Genes (222): DRD3, DAAM2, DMRTA2, ZNF418, SALL1, HTR1A, HECW1, MST1, CDCA2, MROH2B, POTEG, OR52E4, IRGC, MUC3A, CX3CL1, SAG, NUP107, BUB1, PCDH8, HAO1, OR2A2, WDFY4, GHRH, POGLUT2, KRT12, KIF13A, PCDH18, SLC24A4, NODAL, GRIA1, ZIC1, SCML4, GGH, FN1, APC, SH3GL1, OR4M1, PCARE, SRPK2, TWIST2, CDK6, NEO1, TDRD15, CUL1, KRTAP13-4, DMD, OXR1, FMN2, SYK, TM4SF4, CCSER1, ZNF469, CLDN16, KRTAP12-4, SSC4D, OR7A5, THSD7B, HGF, DCC, NINL, FLRT2, FZD2, DOCK4, BLZF1, MAGEL2, CILK1, UGT2B4, DPH1, TRPV2, SULT1E1, MVP, CTBP2, CSMD1, MMP16, GRK6, FREM2, TRIM58, FBXO24, OR13C8, CELSR1, ZNF844, MARVELD3, SPATA13, MBL2, TFAP2B, TP53, SLC26A9, ZIM2, CNOT6, PEG10, SEZ6L, SIK3, CDK5R2, NXPE1, KRTAP13-3, PHACTR2, PLXNB1, CBX6, ZNF783, CENPN, TTLL7, RLF, MVD, ZBTB16, KLHL32, CYLC1, PNPLA6, MPLKIP, SP110, ABCA13, GPATCH8, BRCA2, HSPA12A, PDCD1, COMMD1, BRWD1, OR51G2, HSP90B1, ZNF549, NAP1L3, AFG2A, ITPRID1, SLC6A5, BHMT2, PLXNA2, DNAH11, SPECC1L, PIK3CA, FGF12, MYH15, CNTN1, ZNF665, PLEC, TPCN1, RNASE8, MTMR10, TMEM196, TTLL12, SOD1, THBS2, PRRT4, VPS8, PAPPA2, FBN2, HIC1, PLEKHA7, ARRDC3, SALL4, DISP1, OR8D2, CIC, OR5H1, BIRC6, APLNR, DRC11, NAV3, MPP3, ALMS1, LRRK2, CYSLTR2, CDH12, DGKQ, ITGA11, SPART, PTPRS, DAB1, DACT2, VIRMA, UGT2B7, GATAD2B, CFHR5, APOB, PPAT, FAT4, KIF14, DPYSL2, RBFOX1, CSPP1, DNM3, FBXL17, TOGARAM1, DHX8, DYNC2H1, LRTM3, WTIP, CARMIL2, C11orf87, RAB2B, POU2F3, EML6, FBXW7, PRKCD, ZNF550, FERRY3, GSE1, SMPD4, LUC7L3, COL11A1, RNF148, FREM1, LRRC3B, CYP1A1, C7, RUNDC3B, SLC12A9, TSHZ1, MAGEB16, ITIH2, DMBT1, MED13L, PLPPR4, NSUN6, NCOA5, ATG2B, MAEL, KRT2, MAGI2, CST4, KCNJ14, STK25, SPTBN4, IGHMBP2

Column: mmc3.xlsx-C1019-Unnamed_1
Caption: biopsies failed in 5 cases, leaving 35 for study (Figure 1A; Tables S1 and **S2**)  Table S2. Somatic Mutations Identified for Each Patient, Related to Figure 1
Genes (169): OR52D1, PCDHB10, CEACAM5, KHDC1L, TRAK1, HAS1, MOV10, ASH1L, SMG5, MDP1, SLITRK5, BDP1, MAP2K1, COL6A5, USH2A, HMG20A, ZFHX4, HNF1B, NRXN3, FOXJ1, ANKK1, CNTNAP5, FAM47B, ADAM18, HDAC7, XDH, RNF168, SIGLEC6, BSX, KRT85, SYT15, TRPS1, OR2AK2, FREM3, NRXN1, RUNDC3B, F13B, ZNRF4, OAS3, OTOP1, EBF2, SCN3A, EZH1, KCNA7, MYH8, HYAL2, TTN, ZNF835, TNN, COL5A1, DSCAM, EPHB6, SYDE2, LARP4B, PDE6B, PSMD11, QRICH1, PKHD1, MED12L, CDH23, DHX8, ARSA, GNAS, PRODH, ASTN1, KIF18B, COL27A1, PDE12, BMPR1A, GABRA5, SPRR2G, ABCA13, KCNAB2, PRKCQ, DCDC1, MNMIP1, LRRC59, GMPPA, ZNF483, SUSD5, OR52A1, VWA3A, AOC2, GATD3, OR2T1, DMAC2L, ZNF814, MUC4, SLC35F1, PNPLA7, LAMA4, ARHGAP39, ZNF80, TMTC1, TP53, POLR2B, SIM1, NPAS3, KLHL1, BTBD17, GOLGA1, NINL, PPFIA2, HEATR5A, VSIG2, DNAH14, AP3M1, JAKMIP2, CRIPT, MRC2, JUP, EBF1, AMPH, ADGRF1, DECR1, MDN1, HOXD1, OPRK1, TMEM184A, CNGA4, RPAP1, CLCN2, OTOGL, JPH4, RRP7A, DCHS2, IGSF1, CCBE1, HIVEP3, MPZ, PASK, NMD3, ASB18, COL4A2, SASS6, KMT2E, THYN1, ATP10B, NLRP11, FOXF1, ALS2CL, ARHGEF33, LILRA6, HNRNPCL2, CCT5, NOLC1, CAPS2, NAA15, SPTLC3, GPR158, LAMA1, HTR3A, ADRB3, DSG4, CD58, ETNK1, USP28, MSTO1, CARS1, MUC16, DGKI, SEMG2, TDRD6, MYH14, TARS2, CDH11, HERC5, MFAP3L, KIT

Column: mmc3.xlsx-C1020-Unnamed_1
Caption: biopsies failed in 5 cases, leaving 35 for study (Figure 1A; Tables S1 and **S2**)  Table S2. Somatic Mutations Identified for Each Patient, Related to Figure 1
Genes (176): DIS3, APOB, PHC2, BSX, MOV10L1, FLNC, KDM3A, RAB39B, TRIM64B, TP53, METRNL, POLQ, PABPC4L, PRPF6, ABCA13, TENM2, PKN2, ARFGEF1, BCAS4, GORAB, IMPG2, IRX1, GFPT2, ZNF783, BCLAF1, SOX14, CASP14, FANCM, ELOA, MAP7D3, POU6F2, KIR2DL3, NELL2, POTEA, CSMD3, TCERG1, RBMS3, RPGR, FAM194C, DZIP3, EEFSEC, FAT3, EXD3, PCDH19, SLC8A1, WNT7A, UGT2A2, PCDHA7, DOT1L, HMCN1, MIPEP, SDK2, EYS, SUPT20HL1, HPDL, FBRSL1, DNAH9, PCDHB1, ATF5, SATL1, PAPPA, HHIPL1, ARHGAP20, PGM1, ULK1, PTPRQ, TCTN1, USP36, DNTT, GDPD5, UBA5, MYH4, KIR3DL1, CFAP107, OLFM2, ENDOD1, KCNE1, ARHGAP15, MED28, KMT2D, PPL, EPHA2, ATRN, FAM47A, KRTAP25-1, TENM3, GSG1L, APC, MUC5B, MAGEE1, AHNAK2, BBX, PTPN14, EIF3H, UCK2, KDR, CIMIP1, RBPJL, SS18L1, PREX1, ABCC12, NR1H3, CSMD2, MBD5, FZD3, COL27A1, DNAH14, BPHL, OR2G6, PIK3CA, RIMBP2, ITGA8, SAGE1, MON1B, TENM1, CCNB3, ADGRG4, RTL1, ERBB2, ITGB1BP2, KRT5, ATP8B3, FUT5, POTEE, P2RX3, HIVEP2, FXN, IL1RAPL1, SLC6A17, NACAD, ZNF212, STX6, MCCC2, FAM186A, EPPK1, NCOA3, DIAPH1, DMRTA1, FGD1, CBX7, GJB7, HHIPL2, POP1, HEPACAM2, SCYL3, DSC1, LCE1E, MEGF10, CDCP2, CCDC27, CCDC85C, ANHX, E2F1, UGT8, NMNAT1, SOX17, SPAG6, CILK1, AKAP4, COL20A1, WDFY4, P4HB, SLC4A1, ISLR2, SETDB2, DAB2, PCDHB13, TTN, HCN4, LRRC8C, ARID1A, CRTAM, ATP10A, ANKRD11, PSG11, MCFD2

Column: mmc3.xlsx-C1021-Unnamed_1
Caption: biopsies failed in 5 cases, leaving 35 for study (Figure 1A; Tables S1 and **S2**)  Table S2. Somatic Mutations Identified for Each Patient, Related to Figure 1
Genes (184): CAPRIN2, CARD9, TP53, VWA5B2, OXCT1, PHF2, ADAM33, PPWD1, PABPC4L, NXF3, SBSN, TRIM56, NDUFS7, STIM1, ABCB5, CMTM3, ST8SIA1, SORCS3, TTN, HACE1, ERCC6, XKR9, PCDHGA8, WNK1, PON3, SORBS1, NF1, SLC12A4, CDC42BPG, ZNF600, ZNF710, PNMA5, HMX3, CAMK4, DOK6, HYPK, DTX1, SUPT3H, APBB1IP, KDM3B, OR52E8, RAPGEFL1, ADCY10, TRAT1, TBX22, ENDOG, PSD4, SGTA, DAB1, KLRG1, OBSL1, ST3GAL1, ZNF773, TTC14, ATP8B1, STX8, OR52N1, NOXO1, ADAMTS20, BRWD3, PIK3CA, ANK3, IMPG1, CDH7, TM2D2, ZNF107, CHERP, AASS, RBBP6, STK33, ZNF682, ARHGEF10, MUC16, AK7, TTC29, RPTOR, FAM193A, AMER3, RIN2, MAP3K9, COL7A1, PZP, FSIP2, DCN, UNC5A, JAK2, VWF, NCKAP5, GOLGA1, GIMAP1-GIMAP5, SLC4A5, LATS1, BEND3, TRIM49C, WDR64, RFPL4AL1, SYNE1, HCAR2, DSEL, SRCAP, TRANK1, GJA1, SFMBT2, APC, SDCCAG8, ABCA1, MXRA5, ZNF319, GNAS, CDH4, EPHB1, OR10AD1, OR4Q3, HEPACAM, ST8SIA3, KCNA5, SYNDIG1L, CD72, TRPM4, TMEM132C, ANKAR, CORIN, USF3, GP6, ATL3, PXDNL, GH2, NOTUM, PHLDB2, CRYGC, PPP1R16B, NELL2, CRHBP, HTR2B, SSX7, PCDHGB7, HECW1, UNC79, ENAM, ZC3H12A, CHPT1, CHIA, C10orf120, TCIRG1, KIF9, GRIN3B, BYSL, LCP1, MPPED2, TLL1, KRT15, RAPGEF5, CDH24, GUCY2D, CTNND2, EP300, MYH11, CACNA1B, OR5T2, IFT122, ZFHX4, ADAMTSL3, IRX2, PCDH17, CDH5, C10orf90, ZNF280D, IRF5, RHBDF2, CNTD1, KHDC1, ODAM, CYP2A13, FREM1, ITPR3, UNC5B, NFAT5, ANKHD1, GALNTL6, PDXP, SRPRA, ACADSB, DMBT1, FAM135B

Column: mmc3.xlsx-C1022-Unnamed_1
Caption: biopsies failed in 5 cases, leaving 35 for study (Figure 1A; Tables S1 and **S2**)  Table S2. Somatic Mutations Identified for Each Patient, Related to Figure 1
Genes (170): HACE1, SHBG, CYLC2, C3, PP2D1, ZIC1, PCDH17, RYR3, B9D1, POM121C, ZFAT, TP53, SLC8A3, SCN1A, MAGEC3, ZNF763, ATP4A, CERK, PRODH2, FLRT2, VPS53, OR2B11, CHRNA10, USP37, ODAD1, GALNT12, MELTF, NLRP12, TG, PKD1L1, TMEM255B, TOM1, ZNF710, HSPG2, MMUT, KRT34, KIAA1755, GRIN3B, APC, MMRN2, ACTL6A, RBP3, OR6K3, PRR23B, TRMT61A, LMX1A, DIS3L2, PCDHA11, MTR, LRRC73, PTPRT, KCNQ5, C10orf71, ROBO2, GRIK2, CD163L1, ZNF646, CP, SFTPA1, CBX6, CDH22, GPR119, ABCB4, ACAD8, LAMA4, PAPSS2, TBR1, NME8, PCDHA5, ST3GAL5, FAM186A, SIRT6, DOCK9, SSUH2, SLC25A18, HERC2, COBL, HNRNPM, RRP9, MAGEB6, ASTN2, PREX1, REG3A, MCF2L2, MMP26, SOX13, SGCG, NDUFAF1, CFAP46, TENT5D, SLC2A14, ZNF491, SHANK1, KCNJ18, SPATA21, FOXL2, NOTCH2, DNTT, GBE1, STAB1, ZIK1, PALMD, XPO5, KIF1B, DDX55, OXCT1, DNAJB1, ADGRL3, LSM14B, ESPNL, PTGIS, RHOT1, PI15, BSN, OPN5, TCF4, ERCC3, TOE1, ITSN1, STAM, DNM2, ACTRT1, TTC23, SLCO2B1, ZDHHC8, ZBED4, CD36, BRINP3, SLC75A1, FASTKD2, CCDC47, PDZD8, ADORA3, MAP7D1, SLC7A14, CCT8L2, RNF214, IFIH1, ANGPTL2, PAX5, FBLN1, ERCC6, MUSK, NHLRC3, JCAD, SMC4, TEX10, SERPINA12, OR6Y1, ANKFN1, PRRT3, DDX42, WASF3, CHST5, RBBP8NL, CROCC, DSC3, TTN, SCLT1, SAMD9L, CNTN6, MAP4K4, EML1, SYT17, NOTCH3, CDH4, MDN1, KLHL30, EVPL, JAG1

Column: mmc3.xlsx-C1023-Unnamed_1
Caption: biopsies failed in 5 cases, leaving 35 for study (Figure 1A; Tables S1 and **S2**)  Table S2. Somatic Mutations Identified for Each Patient, Related to Figure 1
Genes (342): ARHGEF18, FAT3, HTRA4, TMF1, TPPP2, ANKRD36, WDR87, ALOX5, SLC4A3, MYH7, GPRC6A, NXPE2, ADGRV1, MTPAP, DZIP1L, SNTG1, ABCC6, SALL2, KMT2D, MRPS28, ZNF552, POU6F2, FSIP2, NLGN4X, PTPRS, MXRA5, DOCK4, KLKB1, RYR3, POLE, RYR1, PCDHA9, USP13, DNAJC21, PCDHGB1, BIN2, NOL8, COL19A1, OAS2, NSD3, ACAN, ABI3BP, ASPG, SGCG, NDRG2, ZNF227, LRRC47, MAPK3, FHAD1, DOCK6, MED13, AIPL1, INTS1, SPATA31D1, FMO5, CELSR3, MAGEC1, LILRB5, NFIB, VWA5B2, PURG, BMP1, ITGAD, TNIK, SOX6, POLR3F, DZIP1, OR52K1, LAGE3, VPS13D, RIOX2, DAND5, UBE2E1, ACTL7B, RPH3AL, TRPC4, CHD6, SCFD1, OR5M10, CATSPERT, ZNF98, ADAR, COLEC12, ZNF185, MYO9B, ATAD2, HAPLN4, LILRA2, FOXO1, SLC35B3, PTPN13, USF3, LARP1, MRM2, KIF14, CREBBP, VWDE, FGF10, BOD1L1, ZNF280D, RRBP1, KIF6, NRK, MAPKAP1, MTA1, DNAH2, LRRC74A, ANKRD60, FOXO3, PCDH17, ADARB1, TRANK1, UBE2J2, EDNRB, FBN1, TMEM131, KLF5, MAGEA11, OR4L1, CCDC17, SLC35E2B, RTP2, SPTB, TP53, DCLK3, PHF21B, TMEM40, NAPSA, DOP1B, PLD1, KDM4D, PTPRE, CNTNAP5, NEDD9, LIN7A, TTN, OR6B3, HECTD3, POGLUT2, TMTC4, ASL, SECISBP2L, ARHGAP17, PHKA2, PDZRN3, ZNF469, CNOT10, ALB, AKAP9, NCKAP5, C6orf132, PUS1, GOLGA6A, SEZ6L2, IRGC, WDR17, ZFAT, HYDIN, H3C3, B4GALNT1, RIMBP2, DIAPH1, SH3GL2, PCSK5, NSUN2, BRD1, PLA2G4E, MEP1A, PRIMPOL, DENND4A, SEMA3B, OPLAH, DYNC1H1, ANKRD36B, UTRN, LAMP3, HPR, MGMT, PELI2, PUS7, F7, CACNB4, ITPR2, ST3GAL6, ITIH1, NPAP1, DTX1, ZNF732, SANBR, CFAP47, TBX22, NUP188, DISP3, SLC4A4, USP19, IGF2R, PCDHGA11, PGS1, CAB39L, TFAP2C, EIF4E1B, OR10G9, PIK3CA, SLC36A1, POLR1B, ZNF729, LCA5, GPS1, USH2A, ZNF513, ZNF8, MYH6, PASD1, PCDHA7, GRM3, DCC, ALKBH4, KRTAP27-1, EFCAB6, SYNE2, ATAD2B, EIPR1, MR1, SLCO1A2, PEAK1, MYRF, DMBT1, ZNF284, RIMS1, ATP2B1, URB2, KIAA1614, IFNGR2, CRIM1, PTCHD4, CACNA1C, FBN3, SPECC1L, LAMC1, DCDC1, ZFAND4, SLC9A6, C2CD3, RASGRP2, ZNF614, KRT2, ZNF234, MTUS2, APOBEC3F, ZNF106, NRXN1, USP24, SAMD4A, LRRC7, TAF4B, JAKMIP3, RABGEF1, ZNF750, PCDHA12, ASIC2, TMEM169, IGFLR1, ZNF415, SYNE1, MGAT5B, ZKSCAN5, SPATA6L, TRPC7, CHL1, PRRT3, CEP250, MAP4K1, MCM3AP, RHOJ, KPRP, NAF1, NRIP1, WDR27, TMEM63C, C3orf62, OXNAD1, MUC17, ADAMTS5, ITPKB, FARP1, GPR141, OSGIN2, RPS13, TBX15, GSTCD, PLXNA4, EIF3B, REV1, OR10T2, LSAMP, CA5A, CTNNA2, TGIF2LX, SZT2, RNPEPL1, SLC38A4, ZMYND8, SYK, KRTAP13-3, AP5B1, KCNT1, SEL1L2, ANKRD6, SH3TC1, KDF1, SLC5A8, TEX10, TNC, COPS5, ALMS1, CACNA1A, TAS2R9, TMCC2, USP4, ANO1, WDR62, ZNF202, DST, SDCCAG8, SH3YL1, ATAD1, PLCD4, ANKRD17, SMOC2, OR10H2, FAT1, SHROOM4, KCNN2, ASTN2, RUVBL2, APC, OR6K2, ZSCAN5B, MUC16, ZNF285, SRPX2, PHF12

Column: mmc3.xlsx-C1024-Unnamed_1
Caption: biopsies failed in 5 cases, leaving 35 for study (Figure 1A; Tables S1 and **S2**)  Table S2. Somatic Mutations Identified for Each Patient, Related to Figure 1
Genes (254): KDF1, PHF3, CFAP91, AGAP5, FLT3, SOCS1, NCOA3, ZNF829, ACSM6, NRXN2, IPPK, KDR, ADAMTS18, OPALIN, AWAT1, NPAP1, RYR1, USP7, GAL, MAPK15, PPP1R9A, ACACB, OR10W1, APOBEC3B, COL15A1, NRP2, SKOR1, ARHGEF25, SIX3, BPIFA3, MACF1, GCNT3, CREB5, HYAL4, ALS2, TP53, PIK3CA, CTRB1, DCLK3, TMPRSS15, ITGA10, FARP1, TBC1D8, NRXN1, TMEM150A, SNX12, OR6A2, ZNF775, POM121L12, CETP, EOMES, GPR141, HTT, PAPPA, IER3IP1, PRDM1, PPP2R3A, ADAMTS9, DOCK4, HMCN1, TSPYL2, MKRN3, MAGEC1, TRIM4, NIPBL, AR, DPP10, OR4C11, TRAP1, DCHS2, PABPC1L, RNF17, GPR6, ZFHX3, TRPS1, GOLGA2, LTBR, KCNK3, ABCA8, CNOT2, PDE11A, KIF2B, OR2T6, BIN1, UCN3, CTTNBP2, ZNF852, ENPP2, PCDHAC2, FBXO41, DUSP10, SCN2A, PCDH15, DST, CDCP2, PLXNA4, SEZ6, CFHR5, MMS22L, CFAP54, AXIN1, EGFR, AMER2, CHST14, DMD, ENO4, CYP46A1, DCAF5, CIC, TP53TG5, CCDC87, COLQ, JHY, DAAM2, SCML1, TNRC18, ARID5A, TTC27, TULP1, DHRS7B, ZCCHC8, LRP2, KMT2B, SBK2, TSPAN33, ZNF248, WNT9A, CFH, TBC1D17, BCOR, SEMA3D, GOLGB1, TMEM132B, ELFN1, KIFC2, ADAMTS20, LIMCH1, PCDH10, TTN, ZC3H15, POMC, SIGLEC8, BMP5, KIRREL3, APC, PGLS, LRRTM4, GABRB3, PCLO, IL16, HGF, MAGI2, RFTN1, OR52M1, NFATC2, TMEM71, TASL, C1QTNF4, CSMD3, IRX1, CCDC102B, EPS15L1, KCNQ5, NLRC4, CHRM5, GUK1, APLF, DSCAM, BSN, FAM180A, FAM110A, CRB1, GUCY1B1, ZNF263, SP4, STARD5, CCDC110, SCN10A, PCDHB4, HELB, RREB1, RCBTB1, KIF25, COL6A3, ZKSCAN5, ALK, HAGH, OR5M9, CACNA1S, OR5D14, ATP6V0E2, SPATA31D1, CNTLN, GRIA1, TACC2, ZNF208, S1PR3, AHNAK2, TBX21, SHISA2, GRIA2, CSRNP1, ALPK3, LRTM3, NALCN, POSTN, COL4A3, PHF11, KNOP1, ANKDD1A, MBD3, TEX9, TTLL6, MYLK3, CSNK2A3, CACNA1H, COQ4, TGM2, FLNC, CEP70, AMY1C, ZNF544, CYP1B1, HHIPL1, GLIS3, MYO3A, SHISA9, PLA2G3, OR2T34, S100Z, ACSBG2, COL6A6, TAF1L, PACRGL, GPR88, COL5A2, LRRC3C, NPDC1, CAPRIN2, KCNK16, RADIL, THSD7A, FOXP2, SETMAR, NPR3, TMEM68, RAB4B, LRRC40, PCDHA5, SLC26A9, CHCHD2, BRMS1L, NR5A1, KIF4B

Column: mmc3.xlsx-C1025-Unnamed_1
Caption: biopsies failed in 5 cases, leaving 35 for study (Figure 1A; Tables S1 and **S2**)  Table S2. Somatic Mutations Identified for Each Patient, Related to Figure 1
Genes (241): ERCC4, SIRPB2, ACAN, SCAF11, FAT3, PHKG1, NPC2, MED13L, CHST5, KAT5, TTC28, SLC3A2, FAM171A2, KCNT2, POLG, DDX6, GTF3C3, TBX4, DCDC1, POU3F4, KIAA1755, ANK2, PPEF1, KCNE1, DTX4, EFCAB12, MADD, RGS7, WFDC5, SALL3, PREX2, ZNF324, OR5H2, PGLYRP4, ZNF841, SAMSN1, ISM1, XIRP2, DSCAML1, USP9X, SYNE1, KAT6A, HCAR1, DCHS2, NAMPT, PALB2, IVD, TUBB3, OR4M1, NCKAP5, TAS2R16, LRFN5, OR4A47, ASTN1, ARHGEF1, INPP1, TECTA, CEP152, RIPOR3, ZC3HC1, TRPV5, TRPS1, GRAMD1B, PIK3CA, AMER1, COL4A2, KCNB2, NPLOC4, FZD10, PATL1, KRT25, TRPM2, RSPO1, TP53, LDHD, ADSS2, PTGER3, SLC6A5, SLC25A37, LRP1, SLFNL1, NRL, FSIP2, GUCY2F, PXDNL, ASCC3, GABRA3, B4GALNT3, SPDYE6, PEAR1, PSKH2, TMEM50A, ZP4, ZNF14, DNAH3, KLHDC7A, RFX3, HIBCH, SSX7, THSD7A, GPC6, ORM1, MYO7A, RWDD2B, TENM4, NPHP3, RYR1, EPHA6, MBD5, OR51B6, CNTNAP5, SRCAP, VPS13B, RAB3IL1, KRTAP10-6, ZFTRAF1, PAK3, MTCL1, PRKCB, CXCR2, BRINP3, ABCA6, GPR174, SYDE1, PRICKLE3, TBXAS1, AKAP9, KCNJ18, AP3D1, TEX13A, FETUB, ANO1, CPA6, GNAT3, SMARCA2, ASAP1, CRBN, DIAPH3, PCDHA7, ZHX2, SLC10A2, NR3C1, PDHA2, PCDHB13, PID1, FBXW7, KIAA0825, SSTR3, THRB, LILRA4, CKAP2, BCORL1, ATF4, PICALM, CMYA5, ATP6V1H, RTP5, NME6, CSMD3, BDKRB1, PPP3R2, FLG, ZNF236, SNAP47, NCLN, APC, FHOD3, OTOL1, SMC1A, MAVS, MKRN3, PRRC2B, WWC3, PROS1, FAM135B, GOLGA3, PRSS38, RAD54L, OVOL3, SHC3, TRIM49, CDH8, GKAP1, PCDH15, PCLO, THOC5, ZNF154, LRRC74B, PPARGC1B, ATP13A4, KCNQ5, CYP20A1, DRAM2, OTOG, CNOT12, RAI2, OR1E1, C1QTNF4, GALNT1, TRIB2, SLC35A3, DBX1, ARL6, FAM53C, DOLPP1, SDK1, DSPP, DGKI, F13A1, CYP4F3, NOVA1, RYR2, TIFA, IFT80, YIPF5, PCDH10, EWSR1, TTN, SLC5A12, ODAD2, SLITRK5, CNTNAP4, SMR3A, GREB1L, PGM5, MTX3, FAM120C, DLL1, GAD1, COL4A5, DIDO1, ZNF425, PLCZ1, ZCCHC12, THBS2, GUCY1A2, RTN1, MUC2, ASL, ABCA12, LYST

Column: mmc3.xlsx-C1026-Unnamed_1
Caption: biopsies failed in 5 cases, leaving 35 for study (Figure 1A; Tables S1 and **S2**)  Table S2. Somatic Mutations Identified for Each Patient, Related to Figure 1
Genes (279): RBMXL3, MYO15A, NCOR2, PPFIA2, FAM135B, VWA5B2, MEGF8, NELFA, HERC4, FRAS1, ACTG2, GNA14, RBM14, DOK7, SND1, AK9, SLC30A8, SHISA6, DOC2A, ZMIZ2, DCTN1, VPS13B, PKHD1, FBN3, ADAMDEC1, DNAH10, OTOG, RRM1, ZNF583, OR9A4, KIF15, SUPT6H, NYAP2, NEB, ZNF540, ADAM23, CFAP206, ZNF665, TSPAN32, TBX18, EXO5, MET, MTNR1A, ENGASE, SERPINA9, GBA1, COL11A1, CACNA1I, ATP2B3, RIPOR2, OSBP, HUNK, TMEM63B, MYT1L, BBS1, B3GALNT1, KDM2B, SNRPD3, HECTD4, SMAD4, SLC5A11, SLC6A14, ZC3H12D, PRR12, ARL8A, H2AC11, LYST, MBTPS2, ADAMTSL3, GLI3, MS4A10, MGAM, ITCH, NBEA, ZNF454, DRC2, HELT, PTCHD3, PRICKLE3, ZXDC, TCHH, ZIC4, ERH, PML, KRT84, RERE, CD163, ROBO2, ATRNL1, OLFM1, SOX11, KLK10, PABPC4L, CTSW, TNS2, HSPA4, ZNF469, LRRTM3, CCNP, SMC6, TSHZ1, ASPHD2, GPR148, TP53, SEPTIN7, KCNB1, PCDHA10, ACACB, CLEC14A, PJA2, HAPLN1, ASB12, DNAH7, PCDHB2, THBD, OR6B2, PKHD1L1, HDX, MYO16, FETUB, CRACDL, KCNG1, SUPT20H, POU3F3, PCDH10, TMEM132B, ALS2CL, EPHB6, GLDC, TENM2, CSTF2, SNAP91, CDC14B, ZNF208, WDR19, SHISAL2A, SCN1A, LRRK2, PKNOX2, TMUB2, ANKMY1, ST6GALNAC5, GPR183, PPP1R9A, SLC18A3, NEK11, DPYS, RARS1, CFAP57, RAD21L1, EIF4ENIF1, EVA1A, DNM3, CCER1, SLCO1C1, OPN3, PCDHA4, RBFOX1, ABCA7, MUC16, MAP10, BRMS1L, RNF113B, SOX9, ARSL, CLDN9, RBSN, RP1, SLC6A17, BCL9L, RHO, DYNC1H1, PHOX2A, RAD50, APC, ELP6, PGR, EPHA2, MRPL23, TTC8, CYFIP2, STAC2, OR8K3, BTNL9, POU4F1, OR52K2, CABIN1, DNAH8, NIPBL, CIRSR, SLIT3, ARHGEF40, CNTN5, CIT, LY75, CEP350, SCNN1G, DNAH17, NPY5R, SLC24A3, DNAI4, DCAF4L2, ZNF518B, DYNC2H1, ODC1, CCDC38, RIC8A, ABCA9, VWA5A, ATP8B2, SIGLEC11, RTP1, RTTN, CUX2, TFRC, SYN1, PIEZO2, MAML2, ZMYND8, FAM20C, EPHA6, PCDHB6, CNTNAP5, ADAMTS14, IFNA2, SUGP2, CSGALNACT2, CDT1, UTS2, ZC3H7A, SPIRE1, C6orf132, ZNF479, SYNE1, MYOM3, TEX10, OPN1MW2, EYA3, SLC45A2, MCF2L, ERICH6, DOCK11, LRRN3, SLC5A2, HERC5, FKBP4, SEMA3G, ADGRL2, TENM3, HSPG2, CNIH4, SLC25A25, CREBBP, LRTM3, TPBG, TP53I13, ZNF839, PCDHB3, CCDC198, ATP6V0A4, ANK2, KLLN, ENOPH1, OR2T2, FIBCD1, SF3B1, LEKR1, CA2, SLC22A8, GOLGB1, KRTAP6-1, SPP2, SPEG, TRAM2, SNF8, SZT2, NHSL1, KLC3, ABCA13

Column: mmc3.xlsx-C1027-Unnamed_1
Caption: biopsies failed in 5 cases, leaving 35 for study (Figure 1A; Tables S1 and **S2**)  Table S2. Somatic Mutations Identified for Each Patient, Related to Figure 1
Genes (262): KIF5C, GAK, ZBTB42, KNL1, SORL1, HOXC13, MED14, RASSF5, HCFC1, SACK1H, C1orf87, MUC4, ZNF423, LSAMP, DSCAML1, CACNA1B, DCAF12L1, DMBT1, PCDH8, FBXO28, ST3GAL1, AMPH, ZNF208, GPLD1, CELSR3, UBA6, ASB14, OR13F1, SLC26A11, XPO6, LIN28B, FANCA, NLRP4, ATP2B1, SYNE1, TAB3, GPT, TEP1, TRANK1, TBC1D2B, ZNF569, IL6, MYH13, ADAMTS9, PDGFRB, NLRP14, PTGR1, HOXB5, SLC7A1, NR0B1, SRCAP, SERPINI2, IPO8, DAAM1, ZNF843, MYH1, TOX2, AMER2, KCNK17, ZNF7, BLTP1, THSD7B, SPIDR, OBSCN, TCEA2, SMC1A, SLC24A3, SNX14, AHNAK2, JAZF1, MEGF6, FREM3, SIRPB1, UCK1, TP53, SHANK1, THBD, SLC47A1, NDNF, MYH8, CCT3, CDK1, OR1N2, KCNH8, RUSF1, SLFN12, CRACD, CDK11A, TRNAU1AP, TAF6, KCTD1, CCSAP, CNTN6, PCDH10, TNKS, HTR1A, TMEM200C, FOXF2, SPAG4, KCNT2, SPINK5, MYT1L, UNC79, SUZ12, DENND3, CATSPERD, SPSB4, ENAM, SH3GL2, AMOT, KPNA1, FAT3, WDR36, OR4C15, LAMB3, ZIC4, TLR3, ACTR5, CTNND1, PPIG, PUM3, CRTAM, PXDNL, IBTK, CD3E, ASCC3, CLPSL2, A1CF, MAP1LC3B2, AGTPBP1, NMBR, PLEC, AGAP1, NKTR, CASZ1, SOX21, HAPLN3, DOK7, GPAA1, PCDHB2, OR5M3, ZC3H12C, LAMA1, SMPD4, LCA5L, TTN, TRMT1, ZDHHC17, GDAP2, ANKFN1, ZBTB41, H3C10, FHIP1B, PABPC4L, PPP1R16A, NBEA, ULK2, ELOVL4, EFNA5, ZDHHC18, H2AC6, MCCC1, OR10A4, ZFAND1, PKNOX2, FIP1L1, TSFM, LRTM3, TIMM23, LDB3, FAM174C, PCF11, PLXNA2, SCUBE3, TACC2, C8B, TMEM87A, ZMYM3, CLEC9A, PLEKHG4B, BCL11A, LMBRD1, SHCBP1L, CHSY3, PILRB, C2CD3, ITGB2, OR1L4, GPR174, ABCA1, ADGRL3, RALGAPB, TMPRSS11F, TRPC3, DSE, PANX2, CRYBG2, NNT, PXDN, PRB3, CYP4B1, UROC1, PPP1R13L, MMP9, CDK10, ZNF524, ZNF558, APC, RYR1, PTPRD, PTPRK, UNC5D, CHTOP, PCDHA11, ZNF460, DNAH3, GRK6, DNMT3B, DTNA, CLCF1, CCDC89, SPATA31H1, ANO2, WDR17, RPL7, RARS1, DDX60, RASEF, ARHGEF25, BOP1, EIF3F, PDSS2, ARID3B, GALNT5, KCNN3, COL6A3, GLRB, PAPPA2, SEC14L1, RNF133, CLXN, SLC5A9, AGTR2, RIMS2, RBFOX1, ARHGAP40, FSIP2, NAA25, PPM1G, CFAP100, MBTPS1, ZSCAN20, MDN1, CARS2, SVEP1, HPN, MAGED1, OSR2, RIN2, OR9K2, DBX1, ADAMTS15

Column: mmc3.xlsx-C1028-Unnamed_1
Caption: biopsies failed in 5 cases, leaving 35 for study (Figure 1A; Tables S1 and **S2**)  Table S2. Somatic Mutations Identified for Each Patient, Related to Figure 1
Genes (123): CDKL1, LY75, TCF7L2, ARHGAP18, PHLPP1, IL10RB, MOK, UNC5D, TP53, ASCL1, RADIL, CABIN1, APC, MS4A14, APOB, CEP295, RASAL2, PHLDB2, PLXNA1, ACVR1B, FSHR, DSCAM, AGO2, CNDP1, IGFN1, ITPR2, IMMP1L, PASK, ZFYVE9, MTUS2, PAN3, MYH11, KMT2B, ROBO2, CSMD1, SEMA4F, MRPL24, VIRMA, BMAL2, SEMA4D, ATP6V0A4, MATN3, PLCB4, CLK1, CFAP107, MYL2, ZNF282, ZNF667, MARCHF6, KCNJ5, ZNF366, LPA, SNRK, CLK3, DENND2C, CHAC2, SKAP2, ABCA1, PDE9A, CLPSL1, LVRN, ABCA7, PTPN4, DYNC2H1, CIMAP1D, CCNK, PNLIPRP1, H6PD, CDH10, KCNH5, PTPRJ, OR5H14, RAB41, NBR1, MELTF, SLC30A8, PDZRN4, LCE1E, GPR149, SERINC1, EXO5, FOXRED2, XPA, PGBD2, LIF, SEZ6, DCT, C21orf91, FANCM, ARRDC2, HECW1, MRGPRF, RBMXL2, TENM2, TRIM16, MAGEL2, MTX1, NLGN4X, CR1L, H2AC7, DST, TNR, AFF2, ABHD15, ACVR1C, KCNK13, MEFV, CSNK1G1, TDRD15, KLHL41, PCDH15, CALCR, IRX3, ARHGAP17, SRGAP3, FNDC5, PCDHAC2, METTL24, GRM3, TBCE, SEMA5A, PCM1, TRIO
